Gene lists read by software from the paper's tables and supplementary files (Rummagene). Names were converted to human gene symbols, whatever the organism studied; row order is not kept.

Genes (9): DHCR7, APOE, DHCR24, TNFAIP3, HDAC9, NPC1L1, INSIG1, SC5D, MSMO1
Column: 41420_2024_Article_1929.nxml-Table_1-Gene_Name

Genes (942): RASSF4, AZIN2, SBSN, JAZF1, RIN2, FDPS, CCDC154, COX16, MEIS3, DUSP15, SREBF2, SLC17A7, SOCS1, TRPM6, ZNF680, DKK3, DISP3, NCAPG, SLC29A2, LDLR, PGM2L1, NR4A1, SC5D, MAPK15, IL18, TBC1D3L, DNHD1, NUPR1, CCNB1IP1, DCAF10, CACYBP, NOB1, HMGCR, TDRD7, DHFR, BCL6B, RASGEF1A, FNDC11, CDCA5, DTYMK, RETREG1, TNS1, D2HGDH, ELAVL3, C5, RBFOX3, FADS1, COL16A1, NATD1, ZNF862, ERG28, IER3IP1, LITAF, PACS2, CDC45, TNFRSF14, FDFT1, CD8A, MYCBPAP, CYS1, NPTX2, ARMC12, PAX8, PAX5, CXCL2, MYCBP, ODC1, ALDOC, COL5A2, LEF1, SKIL, PRSS35, CX3CL1, PLA2G4C, DHX58, CUL3, HDAC9, ACP6, SQSTM1, NEK8, COX8C, MXI1, AMIGO2, FAM227B, PHF21B, LAT2, SLC22A15, CLSPN, ITGA2B, DNAJB2, ZNF333, DNAH17, CPQ, CARMIL3, NEK11, RRM2, PLK3, HAPLN2, HSPA1B, TMOD2, NPC2, SH3YL1, SCX, SERGEF, UHRF1, NYAP1, DMRTA1, LPIN1, SKP2, EFNA1, HMGCS1, PPP1R15A, TCAF2, HERC5, SVIL, GOLGA7B, NEURL3, BRI3BP, SH2D5, FASN, MMP1, PKP2, WNT4, ATAD2, SNRNP25, FAM117A, PGPEP1, KANK3, GPRC5B, PRELID3A, NACC1, ORAI3, ZDHHC1, SGF29, TRA2B, ASF1B, FRS3, PPARA, TMEM255B, FBXL16, MROH1, SNRPD3, LBHD1, DENND2A, CCND3, DHCR7, POLA2, FMN1, SLC16A13, ABAT, NMNAT3, OPTN, DSC2, NLRP1, TMEM106A, H4C16, ANXA1, ATF4, CERS4, IRF5, PCYT2, TAS2R19, CTH, ZSWIM5, KNL1, PLEKHH1, MANBA, SEC31B, VPS37D, IL12A, CAMKV, CHI3L2, ZNF114, QPRT, DMKN, NEU1, TEC, NPC1L1, MVD, GRAP, SCD, TRANK1, ZFP2, TLX2, KLC4, CCDC149, MDGA1, ANK2, CCDC30, MYO1D, CYP2S1, TK1, RIBC2, LTB, MLXIPL, ZNF92, POP1, ZNF585A, SHISA9, RUNX2, TNFSF13, BCAS3, EIF5AL1, PCBP3, SLC9A3, MAP1A, ALPK3, RHCG, SEPTIN4, KCNJ11, FBXO32, CREB3L1, TMEM167A, ZNF385C, HOMER2, PLXNA2, ALLC, NOXA1, TBC1D17, SMPDL3B, NEIL1, ADPRM, ABLIM1, LONRF1, CACNG8, OGDHL, E2F2, EPHA10, JMJD7-PLA2G4B, RYR1, POGLUT3, MLEC, SLC27A1, CLIP4, CENPW, IL16, PPP1R13L, SLC26A11, PDZD2, NEURL2, LIPA, ADCY5, MUTYH, FEN1, BEAN1, DENND3, GATA3, VPS11, STXBP6, WDR31, CDH13, HLA-DMA, DOK3, LY6K, C1QTNF1, CDK2, MEX3B, KIF20B, MST1, DDX46, HSPE1, MICAL1, SNRPG, PRTFDC1, COL11A2, NPW, DHCR24, LYNX1, KLHL22, TMEM63C, PLA2G4B, AP1G2, HS3ST3B1, USE1, KDM6B, PIK3CG, GOLGA8B, TFRC, FADS2, ANXA8, ZNF345, GGACT, CD72, BSN, SCN5A, NR1D1, FBXL2, LHX4, POLI, KLC3, INSIG1, SRSF1, PRKCH, BCL11B, HNF4G, VDR, LBH, MAP10, TRIM38, PTK6, ZNF425, EML2, CEMIP, IRF9, ZFP82, NKD2, BIRC5, EBF4, SHC2, TCP11L2, KRT17, SVIP, COLGALT2, CTF1, POU3F2, LRRC56, TNFRSF9, GINS2, MT1F, ZNF843, PIP5KL1, HAUS8, AURKA, EGR1, SQLE, PGAM1, EGR2, IL4I1, BATF2, TNF, APOC1, HAT1, CCNE2, FA2H, STARD4, RELB, SPC25, LPXN, CMPK2, ODAD1, ZNF641, PRKG1, TMC6, PCNA, APOE, CHAF1B, EFNB3, RCSD1, CALM3, ZNF853, IDI1, POLE2, ZNF569, SLC30A3, USP53, IRAK2, NOD2, KLF15, PRRT4, TRIO, MCM10, RBM14, RTN2, MMP28, RFC3, SDC1, CPAMD8, ATF3, SOD2, CORO2A, NPR2, TUBB4B, CAMK2D, GDF15, SLC4A3, SPSB3, DRAM1, NPC1, TTLL3, SMIM29, TMEM182, CASKIN1, ACLY, PXDN, BRSK1, GDPD5, PAQR8, GDPD3, SLC38A3, MPHOSPH6, SRCIN1, NFKBIA, THSD7A, KLF6, GBP2, PAX9, UGT3A2, OBSCN, PIWIL4, PATL2, CARF, MEI1, C19orf38, UFSP1, LRRC15, ACAT2, HSPA4L, DSCC1, COL4A1, ASPM, NDUFC2, PLXNB1, APLF, CNIH2, PCNX2, PRR36, MAFK, OAS2, CCNG2, NPAS2, SIVA1, BTG1, SIGLEC15, C3, PTPRE, PADI2, HGFAC, MVK, TLCD2, DNAJC6, RRAD, MYLK2, ACSS2, TXNDC5, SNRPA1, BHLHE40, TSNARE1, CRACDL, LENG9, ZNF619, SHCBP1, MINAR1, H2AZ1, IMMP2L, GPR156, SCAND3, GPR35, MEGF6, PPP1R3B, MYO15B, PSMD12, MSMO1, CNTN2, SYPL2, SLC67A1, KCNH1, RBKS, DOP1A, MX1, ZNF33B, PIPOX, OSGIN1, TRPT1, LURAP1L, PAPLN, NOG, CCNA2, RAB3IL1, PLAGL1, PSD2, MARK4, KLF11, FABP5, UAP1L1, OTUD1, ZNF396, PIK3IP1, WDR97, KIF12, IL17C, EVC, FYN, RASGRP1, HOXB2, IDUA, CEBPD, C1orf115, LRRC75B, MAML2, CELF5, CATSPERG, PFKFB4, ARMH1, ASS1, ACOT1, TIE1, FMN2, H2BC21, DCP1B, MMAB, CCDC78, NOCT, ALYREF, SCART1, CBARP, H2AX, GOLPH3L, CCDC184, H4C2, ZBTB20, FAM228B, ZNF277, PARD3B, APOLD1, HMCN2, PLEKHG4B, PIK3R5, ACHE, CIART, PBK, PNRC1, PTPRH, UPK1A, MAGI2, HDAC11, ATG16L2, ZNF469, AP1S3, COL27A1, DDIT3, SYNE1, TAMALIN, DAPK2, ADTRP, KLF4, DCST2, CCDC24, PRR29, SCN9A, TGFB1I1, CCDC183, IL17RD, FSBP, CTSS, VMAC, ZNF496, CACNB3, ACVR2B, EGFR, EPAS1, CCDC15, SAA2, INCA1, ARAP2, OAS1, APBA2, SEMA4G, SP6, CKLF, RGL3, CRTC1, ABLIM3, ESCO2, SAT2, GRIN3B, B4GALNT3, HMOX1, SH2D3C, LRRC24, COQ3, HSD17B14, APC2, TTYH2, GADD45A, HRK, C11orf96, UST, CLDN1, PHYKPL, GRIN1, TRAPPC6A, KCNQ1, FHL3, NDRG4, GBP4, MARCHF9, TMEM25, IL21R, ZNF575, R3HDM2, POLQ, TMEM234, SLC25A10, GOLGA6L10, BTBD19, NPHS1, DLGAP3, TPM3, CORO1A, CEBPB, PFKFB2, RAD54B, MLLT11, RHEBL1, RAB3B, RABL3, SLC41A2, NPTX1, LRR1, HIVEP2, CYP2D6, PLAG1, CCDC122, CRMP1, PRDX1, MCTP1, PRICKLE1, NFKB2, HSPA14, ATP8B1, FBLIM1, SLAIN1, DACT1, DNAH1, VIPR1, NFKBIL1, KIF11, CLDN23, ERN1, KCTD13, HSP90AA1, PSMB2, KLHL35, FILIP1L, RAC2, HOXC4, MCM4, GOLGA8A, SLC5A5, RHOBTB1, CDKN2C, LYRM9, DLGAP5, FBN1, NRBP2, CASP1, OPLAH, IRF7, ADAMTS13, VPS9D1, CYFIP2, TGM2, BCO2, EFEMP2, AACS, VAV1, ABCA5, DEGS2, FASTKD5, KRABD3, OSBPL5, FKBP3, GPR146, IQCN, NAV3, PNPLA3, PAK1, NDRG1, MAD2L1, RASL11A, GRAMD1A, GAB2, KLHL3, ABCC3, PTP4A3, HSPA1A, SLC37A2, CCR10, RAB11FIP4, ANKRD24, ANKRD1, FBXO41, TMEM135, NTRK1, TXNIP, ZNF821, HSBP1, GGT7, SFN, PARP6, GRIN2B, ARHGEF5, WIPI1, ZNF571, CLIP2, ROBO3, DDIAS, MYO1G, GINS1, TTC34, NEDD9, LRRC36, FCHSD1, BUB1B, CAPS, TOMM5, RFX3, PCSK4, UNC5A, GPR75, TNFAIP2, KCNJ4, ZNF551, HEXD, CDC6, ABLIM2, BBC3, DEF6, GLIS3, RAD51AP1, EXPH5, CTSO, PLEKHG5, AGPAT4, PNPLA7, CLIP3, E2F8, CALCOCO1, XRCC2, H2AC25, TSPAN10, GLIS2, ANKRD37, PLEKHA4, CYP51A1, ZWINT, TNFAIP3, CRYBG2, EFNA3, TM7SF2, HDAC5, IGFBPL1, GMNN, ABTB1, TMPPE, CPNE9, PSORS1C1, PLAAT4, CCDC191, TUBB2B, SLC17A9, RELL2, CDK5RAP3, FCGBP, ZNF517, CASTOR1, JAK3, SCN3B, DRC11, KCNQ4, PLPP3, VAMP8, FRAT1, ADCY4, GLDN, LMNTD2, POLR1D, TYMS, ADM2, TUBA1B, KIZ, KIF20A, MYO1F, ORC6, HCN3, TMEM170B, DENND6B, FAM110B, TLCD3B, LDAF1, ETV7, YPEL2, MAPK13, CSF1R, GATAD1, S100A2, CYP4V2, SCARF1, NUAK2, TMEM150A, SPC24, ANO9, CACNB1, ZSWIM4, HOOK2, CDC25A, PLCG2, KNDC1, KIF13B, SLC12A7, EXO1, C1S, MRPL13, TSPAN2, ARHGAP9, TESK2, LAMA3, MYL5, ELAPOR2, PRADC1, ERH, SEMA3B, SPMIP4, PGGHG, C16orf96, H2AC8, RSAD2, SLC13A5, H3C6, DERL3, TCF19, SRP9, ZC3H6, MAP1LC3A, TBX6, CA2, LCN12, MAP2, N4BP3, NPIPA1, ALG14, KLHL24, GARRE1, VAMP5, ZNF165, ABRACL, SKIDA1, MYBL2, ENGASE, DTX4, TRIB3, CHRNA7, GABBR1, GNG7, TIMM21, NRGN, H4C3, GTF2A2, MAFF, KBTBD8, MYO7A, N4BP2L1, FHIP1A, IL11, PLK2, SHISA4, COL12A1, DDX60L, SHPK, CREBRF, CYP2U1, SLC4A8, ZNF579, TNFSF4, TMOD1, MKI67, CORO6, ABRAXAS1, DORIP1, HKDC1, TNFSF9, ZNF581, CITED4, ICA1, MUC20, ZNF461, WFDC3, MBD6, LMNB1, SLC7A10, ZNF48, LGALSL, ZNF850, ACTN2, NAT9, UBE2T, JPT1, ADAM33, XAF1, NKPD1, THBS3, PCDHA12, CFAP70, IKBKE, LOC400499, SLFN5, C3orf70, LRATD2, UBE2N, SLC2A6, MSI1, FAM111B, HSD17B7, SLC2A11, MYLK4, RANBP1, TYMP, CAPN12, PHF24, TNXB, CLIC5, FADS3, MRPL50, PER3, MEFV, HLA-DRA, LRP3, SPRY2, CLCN6, PRDM1, CDKN1C, CYP1B1, HELLS, CIMAP1B, LSS, HSF4, VILL, PLSCR4, PELI2, AKAP3, MTHFR, DSG2, ZMYND10, CHFR, TACC3, DNAJC18, ALS2CL, DOCK3, FAM167B, AK7, ZNF793, P2RY2
Column: 41420_2024_1929_MOESM4_ESM.xls-FLO1_STL001_vs_Control-Genename

Genes (831): TRPM2, SNRPD3, HID1, LMNB1, APLP1, TMC6, NPM2, RAD50, MEGF8, COQ3, MST1, CLDN9, SNAP91, FAM111B, KIZ, NEDD9, TINAGL1, CDKN2C, HGSNAT, HS1BP3, HSPA4L, BSN, SLITRK5, IGFBP3, ABTB1, KLHL22, EPHA10, TGM1, CKB, RELB, RRM2, SRCIN1, DDB2, TET1, ALPK3, ETFBKMT, SUPT3H, C1R, FGD2, OPRL1, NAA38, PHF21B, ZNF554, PDCD4, KCP, CCDC191, PRKG1, EPM2A, NRGN, CLIP2, GPX3, TTLL1, TSPAN31, SLC9A8, IRF5, RRAGD, CCT6B, ZNF488, MSMO1, DORIP1, LURAP1L, EHD1, SMC1B, ATAD5, TMEM116, ZNF467, C3orf80, CFAP97, B9D2, GAS7, ZFP2, APOBEC3B, TGFB3, SAMD10, KLF13, KCNB1, DUSP10, GARNL3, ALDH3A2, FAM149B1, PLEKHH1, LPXN, EXD3, PEG10, MYBL2, CD19, DCAF10, ITGA2, PARD6B, LY6K, ANXA4, ZNF425, ZNF572, WIPI1, CDK5R2, MLXIPL, ZNF497, LAT2, C17orf113, IGFN1, CYFIP2, CXCL8, HECA, CRTC1, RAB3A, ARHGAP22, DNAH6, LYRM9, TMPPE, ACP7, HSPB1, IQCH, NFXL1, NAT1, H2BC10, DNAI4, GDF15, SNAI2, YPEL3, HSPB6, MME, FRAT1, CERS1, H1-5, SDHAF4, CCL20, TUBA4A, ADAMTS3, EPOR, ZNF530, SH3TC2, TCF19, SPOCK1, TNFAIP3, ASGR1, LPIN1, SERTAD4, GEM, HMGA2, HPS1, DHCR24, TXNDC5, NFKBIZ, TMEM42, SPARC, NTNG2, IL17RD, TESK2, CD74, BEAN1, RNF170, FBXW4, THBS4, SLC16A13, FBXO32, ACSS2, ZNF517, NEIL1, MIB2, CCDC78, ZNF624, ZNF385C, CCDC154, CHST6, PDGFRB, GRIN2B, CCDC92, DCST2, IDUA, FAM222A, SDK1, COL11A2, DDIT3, E2F8, CRB2, KCTD19, ZC3H12D, PGAP3, PCP2, LOC112694756, PARP6, ADCY1, RHPN1, SDC2, FMN1, OBSL1, KCTD18, HVCN1, MYCBP, CAMSAP3, GIPC3, AMIGO1, TBC1D3L, ANKRD30B, ZNF571, LACC1, TNS1, THAP8, S100A3, ALPK2, ABCA3, NIBAN3, TNFRSF8, POP1, PRELID3A, KIFC2, AHNAK2, ZDHHC1, TEX15, CAVIN1, PCSK4, ANKRD31, KCNMB4, HHIP, MUTYH, CPNE7, ASF1A, SETBP1, CDNF, APOE, KRT8, TTC12, S1PR5, ID3, RNF215, AGO4, INSIG1, PLA2G4C, LRRC36, ACBD4, SH3YL1, RHCG, H4C6, AGER, LINGO1, ATP6V0A4, GPX8, JUND, BAG2, ACVR2B, MYCL, CHST4, TENM4, RIBC2, RHOU, NQO1, MYH14, PTPRR, CPEB1, ZNF658, C1RL, LETM2, CSPG5, LZTS1, NPIPB6, MYCBPAP, COL4A1, SNRPA1, WRAP53, GABBR1, CTSF, NPC1L1, NFKBIL1, ADAMTS13, FAT4, FN3K, TGFB2, SPNS3, DNHD1, H1-4, CARD6, TPI1, C1QTNF2, TAGLN2, KLHL24, MYO15B, SOD1, SPN, ORC1, DNAH1, ASF1B, ZNF354A, SCARF1, DLGAP3, FBXO25, STMN3, HBP1, TRIB2, NLRP6, IL15, H2AC12, CPLANE2, PDSS1, C2orf68, ARMH1, SEMA5A, PHYKPL, SACK1A, FAM151B, ZNF641, ZNF581, HSF4, ZNF277, AMH, KCNQ4, ASS1, CRYL1, GINS2, ARRDC4, ZNF708, PTPRB, PTGER4, LRRC15, CIMAP1B, LZTFL1, LTA, CDKN1C, KLC4, FEN1, SCD, JMY, FRS3, MISP, SESN2, ASB13, FDFT1, H2AC25, ISG20, ST8SIA4, SH3BGRL3, TCF4, PEAR1, NR1D1, UNC5B, CHST3, ERC2, PCNA, LRRC27, IFI35, NPPB, EGR1, TMT1B, AOX1, TP53INP1, STX1B, GNG2, IGDCC4, PLEKHA2, ABCA7, RNF112, SHROOM3, TMEM121B, DNAJA1, ZNF396, NMRK1, ENOSF1, TRANK1, EFEMP1, VPS9D1, ADAMTS4, KRT18, NMNAT2, PIK3R3, KYAT3, PIWIL4, MIA3, TMEM198, PIPOX, POLI, TRIB3, OPLAH, RBL2, VCAN, HDAC5, OGDHL, TENT5B, FBXO15, ATG16L2, PLD5, TEX14, GPX7, ORAI3, BACH1, RELN, CCDC149, RBM14, CRABP2, TSPAN18, MMAB, BBC3, ZNF333, ABRAXAS1, ABLIM2, FOS, TDRD5, ZSWIM7, SH3GL2, BHLHE40, AP1G2, AP2S1, CFAP263, SLIT1, CCNG2, DNAJB2, SAC3D1, C19orf38, ALYREF, FBXW8, SRGAP3, PLXNA4, PDZD2, TIMM21, FAM227B, NBR1, ACCS, SC5D, IDI1, PTP4A3, JMJD7-PLA2G4B, INHA, UNKL, SERPINH1, GULP1, AHDC1, NATD1, CENPM, CDC25A, C10orf143, CYS1, ZRANB3, CDK19, SHC2, CA11, PCDHGB2, ADM, FBXO4, PARD3B, MAP1A, NDUFB8, GUCY1B1, GGACT, HRK, AKAP7, CCND3, NTNG1, TMEM160, DNAJB9, ADAMTS10, NIPAL2, H6PD, ARSA, THBS1, GPR146, PELI2, PCDH12, LONRF1, SMIM19, ERG, ZNF100, PTGIS, CORO1A, RBM47, CCDC188, ACTN2, IDNK, MLKL, LIPG, CHRNE, BTBD8, CLYBL, SLC18B1, ZNF667, ARHGAP9, ARTN, PTGR2, PHF24, SAXO4, SCNN1A, ERAP2, CAP2, MNX1, EML6, FHIT, PTK6, TXNIP, MROH1, ING4, BMF, EGLN3, PDE4D, PSD2, PATJ, EDN1, MRGPRF, MANBA, PLPP5, SPG11, FHOD3, KCNJ4, VWA5B2, HES7, ZNF714, CPM, H2BC7, ICA1, SEMA3G, COL1A1, STXBP6, SOX2, DDX46, PPP1R3B, CARF, FAM13C, KHDRBS3, TMEM79, UNC79, LFNG, LRRC37A3, MGAM, CELF5, ASPNAT, DLL1, MBP, HSD17B14, ZNF551, C19orf18, SNX9, TUBA1B, PHGDH, YPEL2, CAMK2N1, CCDC92B, YPEL1, SIAE, MAN2C1, MCM10, UBALD2, S100A4, ZNF391, KIAA1614, PHACTR1, ITGB2, ZNF862, TBC1D17, CTC1, VSIR, ZNF25, SCART1, AKAP5, PSG4, RHBDF2, H4C3, ID2, PSG7, SYT11, PGAM1, NFATC2, TCP11L2, FSCN1, PRR36, GAS6, RFNG, SLCO4C1, CALCOCO1, MTURN, TF, R3HDM2, SIDT1, MLLT11, C3, CFAP68, PCDHB6, ZCWPW1, KLHDC2, TUBB4A, ATF3, GOLGA8R, FICD, SLC4A3, DERL3, DOK3, PIM1, RAB30, CYP4V2, DNAJC15, ZNF165, WDR31, OTUD1, IL17RB, GRAMD1A, EVA1A, DIPK2A, PRDX1, SLC13A3, CHD5, FAAH, DUOXA1, C16orf96, DHCR7, PLEKHH2, CLTB, RGL3, CD55, NRBP2, LRRN2, METTL27, C5, COLQ, SELENOW, CYP2D7, ARHGAP31, KLF11, DAB2, CD72, KLHDC7B, TRIM66, TRERF1, PSAT1, LOC728743, STC1, RSAD1, GCLM, GPR35, FCMR, TMOD2, TDRD12, GRIK4, UHRF1, CREB5, CCDC102B, SPEF2, CCNE2, LMAN2L, EFL1, WNT9A, TRAPPC6A, TMEM232, NPR1, ULK2, VDR, TRPV3, DPH6, CBX7, CCDC134, H3C7, SLC8A1, NEURL2, GRAMD4, MXI1, DHRS12, LCN12, SLC16A9, IL18, SNRNP25, GREM1, ZNF257, NFIB, SMIM14, ZBED8, LDHA, SLC67A1, TMEM150A, SPIRE2, RNASEH2A, SGK2, SCARA3, EBF4, GINS4, CDC42BPG, MAP2K6, APOL2, SLCO5A1, SKP2, ATP6V1G2, KCNH1, MAGI2, VMAC, SQLE, CAMLG, PIGZ, CNIH3, AKAP3, WASHC2A, COLEC11, CPXM1, THNSL2, TBCEL, PGGHG, GAP43, FAH, EPHX2, ANKRD44, PACS2, ADRA2B, KRT80, ZC3H6, EFR3B, CREBRF, NPIPB2, MEGF6, KCNJ11, DACT1, VAMP5, IRF4, ZNF395, CORO2B, ZNF19, WDR97, CALB2, TECTA, KLF15, PCDHB13, AMN1, NOXA1, COL5A1, IL6R, VWA1, HERC5, ANKAR, WBP2NL, CITED2, NUDT18, PAN2, BCAS3, SEC31B, ARFGEF3, LRRC56, SWT1, LOC400499, CFAP57, CDC45, VGF, RYR1, ADPRM, POLR3K, LRRK1, TSNARE1, KRCC1, S100A2, NDUFV2, MVB12B, PRSS16, FLT3, IRS2, OPTN, CCDC158, ICA1L, NPDC1, RIMS2, CENPW, ADAMTS1, N4BP2L1, HEMK1, PNRC1, MAP2, NGEF, KRTAP2-3, ABHD3, PSORS1C1, TMEM240, SCX, MCOLN3, ZNF33B, KLHL3, HSPA6, CTBS, CHRNA5, EXO1, MAPK15, ZNF724, ANXA8, PAX8, WASHC2C, PAQR8, NUDT7, AMDHD2, ARHGDIB, SKOR1, HDAC9, SPACDR, PHYHIPL, IQCN, TOR3A, PAQR6, CLSPN, CYP2E1, BBOF1, RUSF1, SERPINB7, NRM, LMBR1L, LSAMP, ADM5, RILPL1, SH2D3C, POU6F1, JPH2, CYP27A1, PSD4, H2BC14, SLC43A2, BHLHE41, FIGN, ALOX12B, PLK2, KDM7A, GJA1, GPR75, UNC5CL, CACNA1H, SPSB3, CMKLR2, DDIT4L, TBC1D15, ZWINT, EPAS1, DLX1, ERMARD, IGFBP4, CLCN7, CTF1, PPME1, HOXB8, HSP90AA1, PRPF40B, HSPA2, NCF4, GKAP1, MT1F, H4C16, MCTP1
Column: 41420_2024_1929_MOESM5_ESM.xls-OVCAR-8_STL001_vs_Control-Genename

Paper: PMC11066125 (part 1 of 2)
